Paper: PMC9338865
Gene lists read by software from the paper's tables and supplementary files (Rummagene). Names were converted to human gene symbols, whatever the organism studied; row order is not kept.

Column: BMRI2022-8080679.nxml--Target
Caption: showed that Gujiansan functioned in treating SANFH through multiple targets and multiple signal pathways (**Table 3**)  KEGG networkIL1BIL-17 signaling pathway, C-type lectin receptor signaling pathway, TNF signaling pathwayHIF-1 signaling pathwayPTGS2STAT3CATIL-17 signaling pathway, AGE-RAGE signaling pathway, C-type lectin receptor signaling pathway, HIF-1 signaling pathway, TNF signaling pathway
Genes (6): STAT3, PTGS2, IL1B, HMOX1, MAPK3, CAT
